Paper: PMC11541038
Gene lists read by software from the paper's tables and supplementary files (Rummagene). Names were converted to human gene symbols, whatever the organism studied; row order is not kept.

Column: ab-24-0039.nxml-Table_4-Gene_name
Genes (5): CCND3, COL2A1, ERCC3, PSEN2, TPR
